Paper: PMC6877548
Gene lists read by software from the paper's tables and supplementary files (Rummagene). Names were converted to human gene symbols, whatever the organism studied; row order is not kept.

Column: fendo-10-00748.nxml--Protein
Caption: an important role in the nucleus by interacting with several nuclear factors (described below, **Table 1**)  p62/SQSTM1 interacting nuclear proteins in the regulation of autophagyGATA4ARIP4TP53INP1Rad51PARP-1LC3ARPPARαNR4A1/Nur77
Genes (6): AR, GATA4, MAP1LC3A, PARP1, RAD54L2, TP53INP1
